Source: Rummagene, which extracts columns of genes from supplementary tables. Genes are given as human symbols even where the study used another organism, and not in the table's order.

Genes (192): ADGRE5, ADTRP, AFF1, ALOX5, ANK3, ANKRD12, AP3M2, AREG, ARHGAP15, ARHGAP5, ARID5B, ARK2N, ARL6IP5, ATP1A1, BCL2, CA5B, CA6, CBFB, CD55, CDC14A, CDK6, CHD7, CISH, CITED4, CLDN5, CMTM6, CR1, CRIP1, CYLD, CYTH1, DAAM1, DACT1, DCTPP1, DDX21, DDX5, DENND5A, DGKA, DOCK10, DPP4, DST, EDA, ENO1, ETS1, FAM13A, FAM241A, FBXL8, FGFR1OP2, FHIT, FLT3LG, GLUL, GPR171, GPRC5B, GPRIN3, GREM2, GSTK1, H1-10, H1-2, H1-3, H1-4, HDGFL3, HNRNPAB, HSP90AB1, HSPA8, HTATSF1, IFNGR2, IFT38, IGF1R, IGFBP3, IKZF1, IL2RA, IL4R, IL7R, IMMT, INPP4B, IRF4, ISM1, ITGA4, ITGA6, ITK, KANK1, KIAA0040, KLF7, KLF9, KLHL5, KNOP1, LEF1, LINS1, LPAR6, LPIN2, LTA, LTB, MAL, MAP1A, MAP3K1, MAPKAPK3, MB21D2, MBNL1, MCOLN3, MDFIC, MIB1, MLLT3, MTHFD2, MXI1, MYB, MYC, MYL12A, MYL12B, N4BP2, NBDY, NDUFV2, NEFL, NELL2, NFKB1, NFKBIZ, NPM1, NSD3, OSM, OXNAD1, PABPC1, PAG1, PAICS, PCED1B, PCGF5, PCSK1N, PDE4B, PDK1, PIM1, PIM2, PLCL1, PLPP1, PLXNA4, PNRC1, PPP1R14B, PRDX6, PTGER2, RAN, RASA3, RASGRP1, RASSF6, RBMS1, RCAN3, REXO2, RGS16, RIPOR2, RNF157, RPS6KA5, SAMHD1, SATB1, SESN3, SH3BP5, SINHCAF, SLC40A1, SLC50A1, SLFN12L, SOCS1, SOCS2, SOCS3, ST6GALNAC1, STK17B, STRADB, STT3B, STX2, SYNE3, TAB2, TAF4B, TAGLN2, TAMALIN, TLE5, TLR1, TMEM123, TMEM156, TMF1, TMSB10, TRABD2A, TRADD, TRAK2, TRAT1, TRIM22, TTC39C, TXK, TXNIP, UBALD2, UBQLN2, UCP2, UGCG, UGP2, UPP1, USP10, VIM, XBP1, ZNF101, ZNF462
Column: 41592_2025_2793_MOESM5_ESM.xlsx-S2_-_cGEP_Top_Genes-Unnamed_19

Genes (193): ABRACL, ACTB, ACTG1, ACTR3, AGTRAP, ANXA2, ANXA6, AP2S1, APOBEC3C, APOBEC3G, APRT, ARHGDIA, ARHGDIB, ARPC1B, ARPC2, ARPC3, ARPC4, ARPC5, ARPC5L, ATP5F1B, ATP5F1C, ATP5F1E, ATP5MC2, ATP5MC3, ATP5MF, ATP5MG, ATP5MK, ATP5PB, ATP5PF, C12orf75, CALM1, CALM3, CALR, CAP1, CAPZB, CCDC107, CD3D, CD52, CD99, CDC42, CDK2AP2, CFL1, CHCHD2, CHMP2A, CISD3, CKLF, CLIC1, CNN2, COPE, CORO1A, CORO1B, COTL1, COX5A, COX6A1, COX6B1, COX6C, COX7A2, COX7B, COX8A, COXFA4, CSK, CTSC, CYBA, CYRIB, DAD1, DBI, DOK2, ELOB, EMP3, ENO1, FERMT3, FKBP1A, FLNA, GAPDH, GBP1, GLIPR2, GNAI2, GNG5, GRK6, GSTP1, GUK1, GZMA, GZMM, H3-3A, HCLS1, HCST, HSPA5, IDH2, IFITM2, IL32, ITGB2, JPT1, LAT, LCK, LCP1, LDHA, LGALS1, LIMA1, LSP1, LY6E, MICOS10, MSN, MYH9, MYL12A, MYL12B, MYL6, MYO1G, NCOR2, NDUFA12, NDUFB2, NDUFB3, NDUFB7, NDUFS6, NEDD8, NOP10, NUDT1, PARK7, PDIA3, PDIA6, PDLIM2, PFN1, PGAM1, PGK1, PKM, POLR2L, POMP, PPIA, PPIB, PPP1CA, PPP1R18, PRDX1, PRDX2, PRDX5, PRELID1, PSMA4, PSMA5, PSMA7, PSMB1, PSMB10, PSMB2, PSMB3, PSMB6, PSMB8, PSMB9, PSMC5, PSMD8, PSME1, PSME2, PTTG1, PYCARD, RAC2, RBM3, RGS19, RHOA, RNF167, S100A11, S100A4, S100A6, SASH3, SDF2L1, SEC61B, SEC61G, SELENOH, SEPTIN1, SERF2, SH3BGRL3, SIT1, SLC25A5, SNRPB, SRP14, SUB1, TADA3, TALDO1, TBCB, TESC, TLN1, TMA7, TMSB10, TMSB4X, TPI1, TPM3, TPM4, TRAPPC1, TSPO, TWF2, UBL5, VAMP8, VASP, VIM, WDR1, YBX1, YWHAB, ZYX
Column: 41592_2025_2793_MOESM5_ESM.xlsx-S2_-_cGEP_Top_Genes-Unnamed_20

Genes (192): ABHD3, ACTRT3, AHR, AHSA1, ANKRD37, ANXA1, ARG2, ARRDC3, ATF3, AZIN1, BAG2, BAG3, BCAS2, BPGM, BST2, BTG2, BTG3, C17orf67, CACYBP, CCDC117, CCNH, CCT2, CCT3, CCT4, CCT5, CCT6A, CDC42EP3, CDKN1A, CDKN2C, CGAS, CHORDC1, CKS2, CLEC2B, CLK1, CSF1, CTNNAL1, CYCS, CYTIP, DBP, DDIT3, DEDD2, DGKE, DNAJA1, DNAJA4, DNAJB1, DNAJB4, DNAJB6, DNTTIP2, DOK2, DUSP1, DUSP4, DUSP5, DYNLL1, EIF4A2, EIF5, FAM13A, FBXL14, FKBP4, FOS, FOSB, FTL, FXR1, GBP3, GLA, GNA15, GPBP1, GPN1, H2AC6, H2BC5, H3-3B, HES4, HIBCH, HMGB2, HNRNPA2B1, HNRNPU, HSD17B7, HSP90AA1, HSP90AB1, HSPA1A, HSPA1B, HSPA1L, HSPA4, HSPA6, HSPA8, HSPB1, HSPD1, HSPE1, HSPE1-MOB4, HSPH1, IFNG, IFRD1, JMJD6, JUN, JUND, KCNA3, KLF2, KLF6, KLHL25, LCN10, LDLR, LGALS1, LRIF1, MAP1LC3B, MAT2A, MBOAT7, MKNK2, MLKL, MOB3A, MOB4, MORF4L2, MRPL18, MRPS6, MUC12, MXD1, MYADM, NABP1, NEU1, NFKBIE, NGRN, NKRF, NOP58, NR4A1, NUDC, NUDT4, PCBD1, PELI1, PGF, PHYH, PLAAT4, PLIN2, PLK3, PMAIP1, PPID, PPP1R15A, PPP1R2, PRDX1, PRMT9, PRRG4, PTGES3, PWWP3A, RAB11FIP1, RANGAP1, RASL11A, RBKS, RGS2, RHBDD2, RHOB, RSRC2, SAMSN1, SAP30, SAT1, SELENOK, SELENOW, SERPINH1, SLBP, SLC5A3, SNAP23, SNX3, SOD1, SOD2, SPATS2L, SQSTM1, SRSF3, SRSF7, ST13, STIP1, STK17A, SUGT1, TAF7, TAGAP, TCP1, TIFA, TNFAIP8, TNFSF14, TNFSF9, TRA2B, TRIM26, TSC22D1, TSPYL2, TSPYL4, TUBA1A, UBB, UBC, UBE2A, UBE2B, UGP2, ULBP2, USPL1, YWHAH, ZC3HAV1, ZFAND2A, ZFAND5
Column: 41592_2025_2793_MOESM5_ESM.xlsx-S2_-_cGEP_Top_Genes-Unnamed_21

Genes (184): ABRACL, ACTB, ACTG1, ACTR3, ADA, AIM2, ANKS1B, AP2S1, APOBEC3H, ARHGDIB, ARPC1B, ARPC2, ARPC3, ARPC4, ARPC5, ASB2, ATP5F1A, ATP5F1B, ATP5F1C, ATP5F1E, ATP5MC2, ATP5MC3, ATP5MF, ATP5MG, ATP5PB, ATXN1, BAK1, BBLN, BFSP2, BIN1, BTF3, CALM3, CAPZB, CARHSP1, CASP4, CCDC167, CCR3, CCR5, CD2, CD27, CD38, CD52, CD74, CDCA7, CDT1, CFL1, CHCHD5, CHI3L2, CHMP2A, CKAP2, CLDND1, CLTA, CNN2, CORO1A, COTL1, COX5A, COX6B1, COX6C, COX8A, CTLA4, CXCR3, DBI, DCTN3, DECR1, DUSP4, DYNLL1, EIF3F, EPSTI1, EZH2, F5, FAS, GALM, GAPDH, GBP1, GBP2, GBP4, GBP5, GIMAP4, GMFG, GPR155, GTF3C6, GYPC, H1-2, H1-3, H2AJ, H2AZ2, H3-3A, HDIP1, HINT1, HINT2, HMGA1, HMGB3, HYCC1, IDH2, IGBP1, IL32, ISG20, JPT1, LCK, LDHB, LGALS9, LIMD2, LIMS1, LSP1, MAF, MCOLN2, MPG, MRPL10, MRPL28, MRPL51, MT-CO1, MT-CO2, MT-CO3, MT1E, MXD4, MYL6, MYL6B, MZT2A, NDUFA12, NDUFB3, NDUFV2, NOP10, NOSIP, OPTN, PARK7, PCLAF, PDCD1, PFDN4, PFN1, PLA2G2C, POLR1D, POMP, PPIA, PPM1G, PPP1CA, PPP1CC, PPP1R18, PSMA2, PSMA4, PSMA5, PSMB2, PSMB4, PSMB8, PTRHD1, PTTG1, PYCARD, RAB37, RAC2, RACK1, RGS10, RPL26L1, RPLP0, RPS24, RTRAF, S100P, S1PR4, SASH3, SAT1, SEM1, SERF2, SHMT2, SIT1, SLC25A3, SLC25A5, SLC25A6, SLFN5, SQOR, STAT1, SUB1, SUMO1, TAP1, TLE5, TMSB10, TMSB4X, TPM4, TRIB2, TROAP, TWF2, TXNDC17, UBE2L6, UCP2, VCP, WDR1, YWHAE
Column: 41592_2025_2793_MOESM5_ESM.xlsx-S2_-_cGEP_Top_Genes-Unnamed_22

Genes (152): ACTN1, AFF3, AIF1, ANK1, ARHGAP42, ARPP21, ASPNAT, BAZ2B, BCL11A, BCL7A, BICC1, BTBD3, CBFA2T3, CBX2, CCDC198, CCNJL, CCR9, CD7, CD79A, CHI3L2, CHST2, CLDN5, CLEC11A, CNR2, CPNE7, CPXM1, CR1, CR2, CUX1, CXXC5, DAAM1, DACH1, DBN1, DCP2, DDAH2, DNAJC12, DOK7, DPPA4, DRC11, DZIP3, ERG, EVL, FAM227A, FAT1, FBLN2, FBXO16, FCGRT, FCRL3, FES, FGD4, GNAS, GNG4, GPC6, GPR173, GTF2I, GYPC, H3-3A, HMGN1, HRK, ID3, IFITM5, IGF2BP2, IGFBP2, IKZF2, ITGA6, ITGAD, ITM2A, LAT2, LEF1, LTB, MALRD1, MAOB, MAP3K1, MARCKSL1, MEF2C, MME, MOXD1, MYB, MYO1E, MYOM2, MZB1, N4BP2, NAALADL2, NDN, NIN, NKD2, NREP, NT5E, NUCB2, P2RX5, P2RY1, PADI4, PARD3, PAWR, PCLO, PITPNC1, PLAC8, PLCH1, PPP2R5C, PRDM16, PRKAR2B, PRKCH, PRL, PTK7, PXDN, RAB32, RAB37, RAC2, RAPGEF5, RASSF8, RIPOR2, RPIA, RPS24, RTKN2, SCN9A, SELENOP, SEPTIN6, SERPINE2, SIPA1L2, SLC12A8, SLC16A8, SLC25A5, SLC7A3, SMC4, SMIM24, SMPD3, SORT1, SOX4, SPIB, SPINT2, SPRY2, STMN1, SULT1B1, TCF4, TCF7, TMEM213, TMEM37, TMSB10, TOX, TOX2, UBE2E2, UNC5C, VANGL2, VIPR2, VPREB1, VSIG4, YBX1, ZNF135, ZNF667, ZNF683, ZNF711, ZNF99
Column: 41592_2025_2793_MOESM5_ESM.xlsx-S2_-_cGEP_Top_Genes-Unnamed_23

Genes (176): ACOT7, ACTG1, ADA, ANXA1, ANXA2, ANXA5, APOBEC3B, APOBEC3C, APOBEC3G, APOBEC3H, ARHGDIB, ARPC2, ARPC3, ATP5F1A, ATP5F1B, ATP5F1C, ATP5MC2, ATP5MC3, ATP5MG, BAX, BHLHE40, BTF3, C12orf75, CACYBP, CARHSP1, CBLB, CCDC167, CCDC28B, CCL5, CCR1, CCR2, CCR5, CD2, CD27, CD38, CD52, CD59, CD70, CD74, CD86, CD8A, CD8B, CD9, CDKN2A, CEBPD, CEP15, CFL1, CLDND1, CLEC2B, CLIC1, CLIC3, CLTA, CNN2, CORO1A, COX5A, COX8A, CRYBB1, CTLA4, CTSC, CTSD, CXCR3, CXCR6, DBI, DECR1, DOCK5, DYNLL1, ENO1, FABP5, FAXC, FDXR, FKBP1A, GALM, GAPDH, GBP2, GBP4, GBP5, GIMAP4, GMFG, GNLY, GZMA, GZMB, GZMK, HAVCR2, HLA-DRA, HMGB1, HMGB3, HMGN2, HOPX, ID2, IDH2, IFI27, IFI27L2, IFNG, IL2RB, IL32, ILDR1, IRF4, ITGA1, JPT1, KLRC1, KLRK1, LAG3, LGALS1, LGALS3, LIM2, LIMD2, LSP1, LY6E, LYAR, LYST, MPST, MRPL10, MRPL28, MT1E, MT1F, MYL6, MYL6B, MZB1, NKG7, NOP10, OSTF1, OTOF, PACSIN1, PDCD1, PFN1, PLAAT4, PLS3, PLSCR1, PMAIP1, POMP, POPDC3, PPP1CA, PPP1R18, PRDX3, PRF1, PSMA4, PSMA5, PSMB10, PSMB2, PSMB3, PSMB8, PSMB9, PSME2, PTMS, PYCARD, RAB38, RBBP8, REC8, REEP5, RGS10, RPS27L, S100A10, S1PR4, SAMD3, SEM1, SERPINB1, SERPINE1, SH3BGRL3, SH3RF2, SIT1, SLC25A3, SLC25A5, SLC27A2, SPAG6, STEAP1, SUB1, TIMD4, TMEM171, TMEM98, TMSB4X, TPM4, TROAP, TXNDC17, UCP2, YWHAE, ZNF683
Column: 41592_2025_2793_MOESM5_ESM.xlsx-S2_-_cGEP_Top_Genes-Unnamed_24

Genes (192): ABCC1, ADAM19, ADAM23, ALOX5AP, ANK3, ANKRD12, ANKRD55, AP3M2, APP, AREG, ARHGAP15, ARID5A, ARID5B, BATF, BTG1, C1orf162, CAVIN1, CCNH, CCR2, CCR4, CCR6, CD2, CD226, CD28, CD4, CD40LG, CD5, CD6, CD69, CDKN1B, CEBPB, CELF2, CEMIP2, CH25H, CITED2, CMTM7, CMTM8, CRYBG1, CTSB, CTSL, CXCR4, CXCR5, CYSLTR1, CYTIP, DDIT4, DNAJB9, DPP4, ELF1, EMB, EPC1, EPGN, ERN1, ETS1, EVI2B, EVL, FAAH2, FAS, FBLN7, FBXO32, FHL1, FKBP5, FOXN2, FOXO1, FRMD4B, FXYD1, FXYD5, FYB1, GIMAP4, GIMAP5, GIMAP7, GLIPR1, GLUL, GPR171, GPR183, GPRIN3, GSTK1, HIPK2, HNRNPLL, ICOS, IFI16, IFITM1, IFNGR1, IKZF1, IL18R1, IL6R, IL6ST, IL7R, INPP4B, IPCEF1, IRS2, ITK, ITM2A, ITM2B, JUNB, KLF6, KLF9, KLRB1, LAPTM5, LEPROTL1, LGALS3BP, LPAR2, LPAR6, LRRC8D, LY96, MAF, MALT1, MAP3K5, MCUB, METTL8, MFHAS1, MTHFD2, MYH9, MYO1B, NAP1L4, NCK2, NIBAN1, NLRP3, NLRP6, NR3C1, NSMCE3, NUDT16, OLAH, OSBPL8, PASK, PBX4, PCNX1, PDCD1, PFKFB3, PHTF2, PIK3IP1, PIM2, PLIN2, PNRC1, POLR1E, PPP1R2, PRDM1, PTGER4, PTPN13, RBMS1, RBPJ, RESF1, RGS1, RIPK2, RNASET2, RNF19A, RORA, RPS27, RPS27A, RSBN1, RUNX2, SARAF, SELENOM, SERINC5, SESN1, SFXN1, SH3TC1, SLA, SLAMF6, SLC2A3, SLC4A7, SLC9A9, SMAP2, SMIM3, SOCS1, SOCS3, SRGN, STING1, STK17B, STK4, TARS3, TBXAS1, TENT5C, TESPA1, TGFBR2, TIFA, TLK1, TMEM243, TNFAIP8, TNFSF8, TOMM7, TP53BP2, TP53INP1, TRAT1, TSC22D3, TXNIP, UBASH3B, UGP2, UNG, VSIR, ZBTB16, ZFP36, ZFP36L2
Column: 41592_2025_2793_MOESM5_ESM.xlsx-S2_-_cGEP_Top_Genes-Unnamed_25

Genes (120): ANAPC16, ATP5MC2, ATP6V1G1, B2M, BTG1, C12orf57, CALM2, CCNI, CD37, CD48, CIRBP, CNBP, COMMD6, COX7C, COXFA4, CRIP2, CXCR4, DDIT4, EEF1D, EIF1, EPHB6, FAU, FTH1, FTL, FXYD7, GPX4, H1-10, H3-3B, HINT1, HMGN2, ISCU, ISG20, ITM2B, JUNB, KLF2, LEPROTL1, MAL, MYL12A, MYL12B, NACA, NCOR2, NOP53, OAZ1, OST4, PCSK1N, PFDN5, PIK3IP1, PLP2, PNRC1, PPDPF, PTGES3, PTMA, RCBTB2, RPL10, RPL11, RPL12, RPL14, RPL17, RPL18, RPL19, RPL21, RPL22, RPL24, RPL26, RPL27A, RPL28, RPL30, RPL32, RPL34, RPL35, RPL35A, RPL36, RPL36A, RPL36AL, RPL38, RPL39, RPL41, RPL5, RPL9, RPLP2, RPS10, RPS12, RPS13, RPS14, RPS15, RPS15A, RPS16, RPS17, RPS20, RPS23, RPS25, RPS26, RPS27, RPS27A, RPS28, RPS29, RPS3, RPS3A, RPS4Y1, RPS7, S100A10, S100A6, SARAF, SELENOM, SKP1, SMDT1, SOD1, SRP14, SRSF5, SUMO2, TMA7, TMSB10, TMSB4X, TOMM7, TSC22D3, TXNIP, UBA52, UQCRB, VIM, ZFP36L2
Column: 41592_2025_2793_MOESM5_ESM.xlsx-S2_-_cGEP_Top_Genes-Unnamed_26

Genes (188): AARSD1, ABLIM1, ALG13, AMD1, ANKRD37, ANXA1, AREG, ARF4, ARL4A, ARL5B, ATP1B3, BCAS2, BCLAF1, BTG1, BTG2, BZW1, CALM1, CCDC59, CCNH, CCNL1, CCNT1, CD55, CD69, CEMIP2, CHD1, CHKA, CHMP1B, CITED2, CITED4, CKS2, CLK1, COQ7, CREM, CSRNP1, CXCR4, CYCS, DDIT3, DDIT4, DDX24, DDX3X, DDX5, DNAJA1, DNAJB1, DNAJB9, DUSP1, DUSP2, EIF1, EIF4A3, EIF5, ELF1, ELL2, EOLA1, ETV3, EZR, FAM177A1, FAM53C, FOS, FOSB, FOSL2, FTH1, G3BP2, GABARAPL1, GADD45A, GLA, GPR183, GTF2B, H3-3B, HERPUD1, HERPUD2, HES4, HIP1R, HNRNPA0, HOOK2, HSP90AA1, HSP90AB1, HSPA5, HSPA8, HSPH1, IDI1, IDS, IFRD1, IRF2BP2, IRS2, ISG20L2, JMY, JOSD1, JUN, JUNB, JUND, KDM6B, KLF2, KLF4, KPNA2, LDHA, LEPROTL1, LYPD3, MAPK1IP1L, MARCKSL1, MCL1, MLF1, MYADM, NAF1, NFKBIA, NPIPB4, NR4A2, NR4A3, NSMCE3, NUCLEOLIN, NUP58, NXT1, ODC1, OSER1, PABIR3, PABPC1, PCNX4, PER1, PGAP1, PLK2, PNPLA8, PNRC1, PPP1R15A, PPP1R15B, PRMT9, PTGER4, PTMA, PTP4A1, RANBP2, RASGEF1B, RBM39, RBM8A, REL, RGCC, RGPD5, RGS1, RGS2, RNF125, RNF139, RPL22L1, RRP12, SAP18, SARAF, SBDS, SC5D, SELENOK, SERTAD1, SFPQ, SKIL, SLC2A3, SOCS1, SOCS3, SPTY2D1, SRGN, SRSF2, SRSF3, SRSF5, SRSF7, SYAP1, TENT5C, TIPARP, TNFAIP3, TOB1, TOPORS, TSC22D3, TSPYL1, TSPYL2, TSPYL4, TUBA1A, TUBA4A, TUBB2A, TUBB4B, UBB, UBC, UBE2S, USP36, VPS37B, WHR1, YME1L1, YPEL5, YWHAZ, ZBTB1, ZBTB10, ZDBF2, ZFAND5, ZFP36, ZFP36L2, ZNF10, ZNF165, ZNF331
Column: 41592_2025_2793_MOESM5_ESM.xlsx-S2_-_cGEP_Top_Genes-Unnamed_27

Genes (189): ACTB, ACTG1, ACTG2, ADGRE1, AHSP, ANP32E, ANXA6, APRT, ARL6IP5, ARPC1B, ATOX1, ATP5MC1, ATP5MC3, BASP1, BATF, BATF3, BCL2L1, BIRC3, BMAL2, C11orf86, CALR, CAMK1, CAVIN3, CCL20, CCL22, CCND1, CCND2, CCR8, CD7, CD80, CD82, CD83, CFLAR, CHN1, COL9A2, CORO1B, COX17, COXFA4, CPA4, CSF2, CUL9, CXCL13, CYB5A, CYP7B1, DIRAS3, DNPH1, EBI3, EFHD2, EIF5A, EML2, EMP3, ENO1, ENTPD1, EPOP, F5, FAM78B, FKBP1A, FSTL3, G0S2, GADD45G, GAPDH, GCNT1, GNA15, GNG5, GNG8, GOT2, GPX4, GRINA, GRSF1, HAPLN3, HLA-A, HLA-B, HMSD, HSD11B1, HSP90AB1, HSP90B1, HSPB1, IGFL2, IL1R2, IL1RN, IL21, IL21R, IL2RA, IL2RG, IL4I1, ILF2, IRF5, ISCU, IZUMO4, KCNN4, KRT7, LAIR2, LCP1, LDHA, LGALS1, LHFPL6, LMCD1, LRG1, LST1, LTA, LTB, LY75, MAP2K3, MB, MIIP, MRTO4, MYL6, NDFIP2, NDUFB2, NFKB2, NFKBIA, NHP2, NINJ1, NMB, NME1, NTRK1, PARK7, PDCD5, PDGFA, PDIA6, PDLIM4, PFN1, PGAM1, PHB1, PHLDA2, PHPT1, PIM3, PKM, PPA1, PPARG, PRDX1, PRMT1, PSMA2, PSMA7, PSMB1, PSMB3, PSMD8, PSME2, PTGIR, PTP4A3, RAN, RANBP1, RBPJ, REL, RELB, RNF207, S100A4, SDC4, SDF4, SEC11C, SEC61B, SH2D2A, SLC28A3, SLC29A1, SLC75A1, SMS, SORD, SQLE, STAC, STING1, SYNGR2, TFRC, TMPRSS6, TMSB10, TNFRSF18, TNFRSF25, TNFRSF4, TNFRSF8, TNFRSF9, TNFSF4, TNIP1, TNIP2, TPI1, TRIM16, TTBK1, TUBB, TXN, TXNDC17, TYMP, UCP2, UNC119, VDAC1, VDR, VOPP1, WARS1, WNT10A, XIRP1, ZBTB32, ZG16B
Column: 41592_2025_2793_MOESM5_ESM.xlsx-S2_-_cGEP_Top_Genes-Unnamed_28

Genes (171): ADGRE5, ADRB2, AMD1, ANKRD28, ANXA2R, AREG, ARL5B, ATF3, BCL2A1, BHLHE40, BIRC3, BTG3, CBLB, CCL3, CCL3L1, CCL3L3, CCL4, CCL4L2, CCL5, CD160, CD200, CD40LG, CD69, CD70, CEMIP2, CITED2, CKS2, CLCA4, CLEC2B, CRTAM, CSF1, CSF2, CSRNP1, CTSC, DDX3X, DNAAF2, DNAJB4, DUSP2, DUSP5, DUSP6, EDARADD, EGR2, EGR3, ELF1, EVI2A, FABP5, FAM3C, FAM53C, FASLG, FOS, FOSB, FOSL2, GABPB1, GADD45B, GBP2, GFOD1, GLUD1, GNG2, GPR171, GPR18, GZMB, H3-3B, HOPX, ICOS, ID2, IER3, IFIH1, IFIT2, IFIT3, IFNG, IL10, IL13, IL17A, IL2, IL21, IL3, IL5RA, IRF4, IRF8, ISG20L2, JUND, KDM6B, KLF6, KLF9, KLK5, LAX1, LGALS1, LMO4, LTA, MAP1LC3A, MAP3K8, MAPRE2, MCL1, MYC, NAMPT, NEDD9, NEU1, NFKBIA, NFKBID, NFKBIZ, NLRP3, NR4A1, NR4A2, NR4A3, OASL, PAQR3, PDCD1, PFKFB3, PHLDA1, PIF1, PIM3, PLAAT3, PLAAT4, PLEK, PMAIP1, PNRC1, PPP1R15A, PRDM1, PRNP, PTGER4, PTPN22, PTPN7, RAB27A, RAB8B, RASGEF1B, RBKS, REL, RGCC, RGS2, RHOB, RHOH, RILPL2, RNF19A, SAMSN1, SCML4, SDC4, SDCBP, SEMA7A, SERPINB9, SIAH2, SLA, SLAMF7, SLC1A5, SLC20A1, SLC38A2, SNAPC1, SP140, SPRY1, SRGN, SRSF7, STIL, TAGAP, TBX21, TGIF1, TIPARP, TNF, TNFAIP3, TNFRSF1B, TNFRSF9, TNFSF14, TNFSF9, TNIP3, TSC22D2, VMP1, XCL1, XCL2, YES1, ZBED2, ZEB2, ZFP36L1, ZNF683
Column: 41592_2025_2793_MOESM5_ESM.xlsx-S2_-_cGEP_Top_Genes-Unnamed_29

Genes (173): A1BG, ACTG1, ACTN4, ADAM19, ADAM8, AHNAK, AIRE, ALOX5AP, ANKRD28, ANXA1, ANXA2, ANXA5, ANXA6, AQP3, ARHGAP15, ARL6IP5, ARPC3, ATP5F1E, B2M, BATF, BLVRA, C1orf162, CALHM2, CALM1, CALM2, CAPG, CAPN2, CARD19, CAST, CCDC167, CCR10, CCR3, CCR4, CCR8, CD40LG, CD44, CD52, CD63, CD82, CD99, CDC25B, CDKN2D, CFL1, CKLF, CLIC1, CLU, CNTNAP1, COTL1, COX6A1, CRIP1, CRIP2, CSF2, CSTB, CTSA, CTSH, CYB561, CYBA, DSTN, DUSP4, DYNLL1, E2F2, EEPD1, EGLN3, EMP3, FLNA, FLT3LG, FTH1, FUT7, FXYD1, FXYD5, GAPDH, GLIPR1, GLIPR2, GLUL, GNA15, GSTK1, HLA-A, HLA-B, HLA-C, IFITM1, IFITM2, IL22, IL32, IL9R, ITGB1, ITM2C, JPT1, KRTCAP2, LDHA, LGALS1, LGALS3, LIME1, LMNA, LMO4, LOXL1, LPAR6, LRRFIP1, LSP1, LTB, LY6E, MGST3, MIF, MYADM, MYL12A, MYL12B, MYL6, MYO1G, NIBAN1, NME2, NPDC1, OPTN, PDCD5, PFKL, PHLDA1, PI16, PKM, PLEC, PLP2, PPDPF, PPIB, PRDX1, PRNP, PSME1, RABAC1, RCBTB2, REEP5, RFPL2, RGS19, RHOA, S100A10, S100A11, S100A4, S100A6, S1PR4, SEC11C, SEC61B, SELPLG, SEPTIN10, SEPTIN11, SERF2, SH3BGRL3, SH3BP5, SIT1, SLC75A1, SLF1, SSR4, ST6GALNAC1, STING1, TAGLN2, TBXAS1, TIMP1, TLE5, TMBIM1, TMSB10, TMSB4X, TNFSF10, TOB1, TPI1, TPM3, TRADD, TSPAN2, TSPO, TUBA1C, TUBA4A, TWF2, TXN, TYMP, UBXN11, VAMP8, VIM, YWHAB, YWHAQ, ZNF365
Column: 41592_2025_2793_MOESM5_ESM.xlsx-S2_-_cGEP_Top_Genes-Unnamed_30

Genes (141): ALKBH7, APRT, ATP5MG, ATP5PO, BTF3, C12orf57, C1QBP, CD48, CFAP68, COMMD6, COX4I1, COX7A2L, COX7C, DPH5, EEF1A1, EEF1B2, EEF1D, EEF1G, EEF2, EIF2S3, EIF3D, EIF3E, EIF3F, EIF3G, EIF3H, EIF3K, EIF3L, ERP29, FAU, FBL, GPX4, HINT1, HNRNPA1, IMPDH2, LDHB, LRRC75A, MZT2A, MZT2B, NACA, NME2, NOP53, NPM1, NSA2, PFDN5, PHB2, PPA1, RACK1, RPL10, RPL10A, RPL11, RPL12, RPL13, RPL13A, RPL14, RPL15, RPL17, RPL18, RPL18A, RPL19, RPL21, RPL22, RPL23, RPL23A, RPL24, RPL26, RPL27, RPL27A, RPL28, RPL29, RPL3, RPL30, RPL31, RPL32, RPL34, RPL35, RPL35A, RPL36, RPL36A, RPL36AL, RPL37, RPL37A, RPL38, RPL39, RPL4, RPL41, RPL5, RPL6, RPL7, RPL7A, RPL8, RPL9, RPLP0, RPLP1, RPLP2, RPS10, RPS11, RPS12, RPS13, RPS14, RPS15, RPS15A, RPS16, RPS17, RPS18, RPS19, RPS2, RPS20, RPS21, RPS23, RPS24, RPS25, RPS26, RPS27, RPS27A, RPS28, RPS29, RPS3, RPS3A, RPS4X, RPS4Y1, RPS5, RPS6, RPS7, RPS8, RPS9, RPSA, RSL1D1, SERP1, SLC25A6, SMDT1, SNRPD2, SSR2, TMC6, TMEM238, TOMM20, TOMM7, TPT1, UBA52, UQCRB, UQCRH, UXT
Column: 41592_2025_2793_MOESM5_ESM.xlsx-S2_-_cGEP_Top_Genes-Unnamed_31

Genes (191): ANLN, ANP32B, ANP32E, APOBEC3B, ARHGAP11A, ARHGAP11B, ARHGEF39, ARL6IP1, ASF1B, ASPM, AURKA, AURKB, BCL2L12, BIRC5, BORA, BRCA2, BUB1, BUB1B, BUB3, CALM2, CALM3, CCNA2, CCNB1, CCNB2, CCNF, CDC20, CDC25B, CDC25C, CDCA2, CDCA3, CDCA5, CDCA8, CDK1, CDKN3, CENPA, CENPE, CENPF, CENPM, CENPN, CENPW, CEP55, CIP2A, CIT, CKAP2, CKAP2L, CKAP5, CKS1B, CKS2, DCTN3, DDX39A, DEK, DEPDC1, DEPDC1B, DIAPH3, DLGAP5, DTYMK, ECT2, EMC9, ERCC6L, ESPL1, FANCI, FBXO43, FOXM1, GAS2L3, GEN1, GGH, GINS1, GPSM2, GTSE1, H2AC13, H2AC14, H2AX, H2AZ1, H2AZ2, H3C8, H4C3, HASPIN, HDGF, HJURP, HMGB1, HMGB2, HMGB3, HMGN2, HMMR, HNRNPA2B1, HP1BP3, INCENP, JPT1, KIF11, KIF14, KIF15, KIF18A, KIF18B, KIF20A, KIF20B, KIF22, KIF23, KIF2C, KIF4A, KIFC1, KNL1, KNSTRN, KPNA2, LBR, LGALS1, LMNB1, LSM5, MAD2L1, MELK, MKI67, MND1, MTFR2, MXD3, MYBL2, MZT1, NCAPD2, NCAPG, NCAPG2, NCAPH, NDC80, NEIL3, NEK2, NUCKS1, NUDT1, NUF2, NUSAP1, OIP5, PARPBP, PBK, PCLAF, PHF19, PIF1, PIMREG, PLK1, PLK4, POC1A, POLQ, PRC1, PRR11, PSRC1, PTTG1, RACGAP1, RAD21, RAN, RDM1, REEP4, RPL39L, RUMY2, RUMY3, RUMY4, SACK1D, SAPCD2, SGO1, SGO2, SHCBP1, SKA1, SKA2, SKA3, SMC2, SMC4, SMTN, SPAG5, SPC24, SPC25, SPDL1, SPTBN1, STIL, STMN1, TACC3, TBXT, TEDC1, TICRR, TK1, TMPO, TOP2A, TPM4, TPX2, TRAIP, TRIP13, TROAP, TTK, TUBA1B, TUBA1C, TUBB, TUBB4B, TYMS, UBALD2, UBE2C, UBE2S, UBE2T, ZWINT
Column: 41592_2025_2793_MOESM5_ESM.xlsx-S2_-_cGEP_Top_Genes-Unnamed_32

Genes (195): ACOT7, ANP32B, ASF1B, ATAD2, ATAD5, AUNIP, BARD1, BIRC5, BRCA1, BRCA2, BRIP1, C21orf58, CARHSP1, CBX5, CCNE1, CCNE2, CDC25A, CDC45, CDC6, CDCA5, CDCA7, CDCA7L, CDK1, CDK2, CDK4, CDT1, CENPH, CENPK, CENPM, CENPN, CENPP, CENPU, CENPW, CENPX, CEP55, CHAF1A, CHAF1B, CHEK1, CIP2A, CLSPN, CTNNAL1, DEK, DHFR, DIAPH3, DMC1, DNA2, DNAJC9, DNMT1, DSCC1, DSN1, DTL, DTYMK, DUT, DYNC2I2, E2F1, E2F2, E2F7, E2F8, EME1, ESCO2, EXO1, EZH2, FABP5, FAM111B, FANCA, FANCG, FANCI, FBXO5, FEN1, FOXM1, GAPDH, GGCT, GGH, GINS1, GINS2, GINS3, GINS4, GMNN, H2AZ1, H2AZ2, H4C3, HELLS, HMGA1, HMGB1, HMGB2, HMGN2, HNRNPAB, HNRNPF, IDH2, IFI27L1, KIFC1, KNTC1, LIG1, LMNB1, MACROH2A1, MAD2L1, MCM10, MCM2, MCM3, MCM4, MCM5, MCM6, MCM7, MELK, MKI67, MMS22L, MND1, MSH2, MSH6, MTFR2, MTHFD1, MYBL2, NASP, NCAPG2, NCAPH, NEIL3, NSD2, NUDT1, OIP5, ORC1, ORC6, PAICS, PAQR4, PCLAF, PCNA, PHGDH, PKMYT1, PLK4, POC1A, POLA1, POLD1, POLD3, POLE2, POLQ, PPIA, PSMC3IP, PTMA, PXMP2, RAD51, RAD51AP1, RAD54L, RAN, RANBP1, RBBP8, RECQL4, RFC2, RFC3, RFC4, RFC5, RIBC2, RMI2, RNASEH2A, RPA3, RRM1, RRM2, SGO1, SHCBP1, SIVA1, SKA3, SLBP, SLC25A5, SLC29A1, SLC43A3, SMC1A, SMC2, SMC3, SNRNP25, SNRPB, SPC24, SPC25, STIL, STMN1, STRIP2, SYCE2, TCF19, TEDC2, TFDP1, TIMELESS, TK1, TMEM106C, TOPBP1, TP73, TUBA1B, TUBB, TYMS, UBE2T, UHRF1, UNG, USP1, WDHD1, WDR76, XRCC2, ZGRF1, ZNF367, ZWINT
Column: 41592_2025_2793_MOESM5_ESM.xlsx-S2_-_cGEP_Top_Genes-Unnamed_33

Genes (179): ABHD17A, ABI3, ADGRG1, ADGRG5, ADRB2, AGAP1, AGPAT4, AKR1C3, ANXA4, ANXA6, APMAP, APOBEC3G, ARPC2, ASCL2, B2M, B3GAT1, BHLHE40, BIN2, C11orf21, C12orf75, C1orf21, CACNA2D2, CALM1, CALR, CCL4, CCL5, CCND3, CD247, CD300A, CD320, CD3D, CD3G, CD52, CD53, CD8A, CD8B, CD99, CEP78, CES1, CFL1, CHST12, CLIC1, CLIC3, CMKLR1, CST7, CTSC, CTSW, CX3CR1, CXCR1, CXCR2, CYBA, CYRIB, DBI, DHRS7, DSTN, EFHD2, EMP3, F2R, FCGR3A, FCRL6, FGFBP2, FGL2, FGR, FLNA, GAB3, GK5, GNG2, GNLY, GPR141, GSTP1, GZMA, GZMB, GZMH, GZMM, H3-3A, HCST, HLA-A, HLA-B, HLA-C, HLA-DPA1, HLA-DPB1, HLA-E, HOPX, ID2, IFITM2, ITGAL, ITGAM, ITGB1, ITGB2, KIF19, KLF3, KLRD1, KLRF1, KLRG1, LAIR2, LGALS1, LILRB1, LITAF, LPCAT1, LSP1, MATK, MSN, MTSS1, MYBL1, MYL12A, MYL12B, MYO1F, MYO1G, MYOM2, NHERF1, NKG7, NME8, OSBPL5, PALLD, PATL2, PAXX, PFN1, PLAAT4, PLAC8, PLEK, PLEKHF1, PLEKHG3, PLOD1, POFUT4, PPP1CA, PPP1R18, PPP2R2B, PRF1, PRKCB, PROK2, PRR5L, PRSS23, PTGDR, PTGDS, PTP4A2, PTPN12, PTPN4, PXN, PYHIN1, RAP1B, RAP1GAP2, RAP2A, RASSF1, RGS9, RHOA, RIPOR2, S100A4, S100A6, S1PR5, SAMD3, SCP2, SELPLG, SEPTIN7, SH3BGRL3, SLC1A7, SLCO4C1, SPN, SPON2, SSBP3, SYNE1, SYNGR1, TBX21, TFDP2, TGFBR3, THEMIS2, TLE5, TM4SF19, TMCC3, TPST2, TSPAN2, TSPAN32, TTC16, TTC38, UCP2, USP28, VCL, YWHAQ, ZEB2, ZNF683
Column: 41592_2025_2793_MOESM5_ESM.xlsx-S2_-_cGEP_Top_Genes-Unnamed_34

Genes (192): ADAR, AIM2, ALOX5AP, APOL1, APOL2, APOL6, ARLN, AZI2, B2M, BCL2L14, BST2, C1GALT1, CARD16, CASP1, CD164, CD38, CD48, CHMP5, CHST12, CIMAP1B, CMPK2, CMTR1, CNP, COX5A, CTSS, CXCL10, DDX60, DDX60L, DHX58, DNAJA1, DRAP1, DTX3L, DYNLT1, ECE1, EIF2AK2, ELF1, EPSTI1, ERAP2, ERICH3, ETV7, EVL, FBXO6, GBP1, GBP2, GBP3, GBP4, GBP5, GIMAP4, GIMAP7, GNG5, GPBP1, GPR155, GSDMD, H3-3B, HAPLN3, HELB, HELZ2, HERC5, HERC6, HLA-A, HLA-B, HLA-C, HLA-E, HM13, HSH2D, IDH2, IFI16, IFI27, IFI35, IFI44, IFI44L, IFI6, IFIH1, IFIT1, IFIT2, IFIT3, IFIT5, IFITM1, IFITM2, IFITM3, IFNB1, IRF1, IRF2, IRF7, IRF9, ISG15, ISG20, KPNB1, LAG3, LAMP3, LAP3, LGALS3BP, LGALS9, LY6E, MMP3, MOV10, MT2A, MVP, MX1, MX2, MYD88, MYL12A, N4BP1, NAPA, NEXN, NMI, NT5C3A, NUB1, OAS1, OAS2, OAS3, OASL, OGFR, PALM2AKAP2, PARP10, PARP11, PARP12, PARP14, PARP9, PGAP1, PHF11, PI4K2B, PLAAT4, PLSCR1, PMAIP1, PML, PNPT1, PPM1K, PRKD2, PSMA5, PSMB10, PSMB8, PSMB9, PSME1, PSME2, RBCK1, RIGI, RNF213, RSAD2, RTP4, S100A11, SAMD9, SAMD9L, SAMHD1, SAT1, SHFL, SHISA5, SLFN5, SMCHD1, SNX6, SP100, SP110, SP140, SPAG6, SPATS2L, SQOR, STAT1, STAT2, SUB1, TAP1, TAP2, TAPBP, TDRD7, TGM1, TMEM123, TMEM140, TMSB10, TMSB4X, TNFSF10, TNFSF13B, TRAFD1, TRANK1, TREX1, TRIM14, TRIM21, TRIM22, TRIM25, TRIM38, TRIM5, TRIM69, TYMP, UBE2L6, USP15, USP18, UTRN, WARS1, XAF1, XRN1, ZBP1, ZC3HAV1, ZCCHC2, ZNFX1
Column: 41592_2025_2793_MOESM5_ESM.xlsx-S2_-_cGEP_Top_Genes-Unnamed_35

Paper: PMC12446064 (part 2 of 3)
